Gene lists read by software from the paper's tables and supplementary files (Rummagene). Names were converted to human gene symbols, whatever the organism studied; row order is not kept.

Genes (5): PIEZO2, PNMA1, PNMA2, PNMA3, TPM2
Column: v1.xml-1-Unnamed_0

Genes (8): RPS13, RPS15, RPS16, RPS17, RPS18, RPS19, RPS20, RPS21
Column: au6c00717_si_001.pdf-0-S5-10

Paper: PMC13508105
